Paper: PMC8227290
Gene lists read by software from the paper's tables and supplementary files (Rummagene). Names were converted to human gene symbols, whatever the organism studied; row order is not kept.

Column: viruses-13-01059.nxml--Unnamed_1
Caption: DEGs shared across RNA-seq datasets were associated with type I, II, III IFN responses (**Table 2**)  Differentially expressed genes (DEGs) shared in all datasets that are linked to IFN responses. This list contains DEGs that were identified in each dataset and thus thought to contribute to the conserved antiviral response of human intestinal enteroids (HIEs) as well as their association with Type I, II and III IFN responses according to the Interferome databaseEnsemble Gene IDENSG00000168062ENSG00000134326ENSG00000169245ENSG00000107201ENSG00000137628ENSG00000108771ENSG00000133106ENSG00000130589ENSG00000138646ENSG00000196684ENSG00000163565ENSG00000115267ENSG00000185745ENSG00000119922ENSG00000119917ENSG00000185885ENSG00000187608ENSG00000078081ENSG00000002549ENSG00000157601ENSG00000183486ENSG00000111335ENSG00000111331ENSG00000135114ENSG00000178685ENSG00000134321ENSG00000101347ENSG00000115415ENSG00000170581ENSG00000184979ENSG00000132530ENSG00000124256
Genes (32): OAS2 IFITM1 BATF2 IFIH1 RIGI ISG15 HSH2D USP18 MX2 HERC5 STAT1 LAMP3 XAF1 IFI16 RSAD2 DDX60 IFIT3 EPSTI1 PARP10 STAT2 OAS3 HELZ2 ZBP1 OASL CMPK2 LAP3 SAMHD1 CXCL10 IFIT1 IFIT2 MX1 DHX58
